Source: Rummagene, which extracts columns of genes from supplementary tables. Genes are given as human symbols even where the study used another organism, and not in the table's order.

Genes (181): ADA2 ADAMTS1 ADGRB2 AMH AMOT ANG ANGPT1 ANGPT2 ANGPT4 ANGPTL1 ANGPTL2 ANGPTL3 ANGPTL4 BDNF BMP1 BMP10 BMP2 BMP3 BMP4 BMP5 BMP6 BMP7 BMP8B CCN2 CD44 CDH5 CEACAM1 CHGA CLC CNMD COL15A1 COL18A1 COL4A1 COL4A2 COL4A3 CRIPTO CSF1 CSF2 CSF3 CSPG5 CXCL1 CXCL10 CXCL12 CXCL2 CXCL8 DKK1 EDIL3 ENPP2 EPHB2 ERAP1 EREG F2 FBLN5 FGA FGF1 FGF11 FGF13 FGF14 FGF17 FGF19 FGF2 FGF22 FGF23 FGF4 FGF5 FGF6 FGF7 FGF9 FLT1 FLT4 FN1 FOXC2 FST GDF10 GDF11 GDNF GPI GRN HBEGF HEY1 HGF HSPG2 IFNA1 IFNA16 IFNA17 IFNA2 IFNA6 IFNA7 IFNA8 IFNB1 IFNG IGF1 IGF2 IL10 IL11 IL12A IL12B IL13 IL15 IL16 IL17A IL18 IL1A IL1B IL2 IL3 IL4 IL5 IL6 IL9 INHA INHBA INHBB ITGA4 ITGAV ITGB3 JAG1 JAG2 KDR KIT LEFTY1 LEFTY2 LEP LIF LTA LTBP4 LYVE1 MDK MMP2 MSTN NDP NGF NODAL NRG1 NRG2 NRG3 NRP1 NRP2 NRTN NTF3 OSGIN1 PDGFB PDGFC PDGFRA PDGFRB PECAM1 PF4 PGF PLG PRL PROK1 PROX1 PSPN PTN S1PR1 SEMA3F SERPINB5 SERPINC1 SERPINF1 SLCO1A2 SPP1 TEK TGFA TGFB1 THBS1 THBS2 THPO TIE1 TIMP2 TIMP3 TNF TNFSF15 TNMD TNNI1 TNNT1 TYMP VASH1 VEGFA VEGFB VEGFC VEGFD
Column: mmc1.docx-0-Gene_name

Paper: PMC11263735
